Gene lists read by software from the paper's tables and supplementary files (Rummagene). Names were converted to human gene symbols, whatever the organism studied; row order is not kept.

Genes (5): BAG6 CLIC1 MSH5 PRB3 TBXT
Column: 2043-9113-2-1.nxml--Received_node
Caption: We show the distribution of the maximum flows obtained from the 3**2**  Top 22 single drug targets for prostate cancerAREGFRNR3C1ESR1CASP3TGFBR2IGF1RPTPN11CASP7CTSBMMP2SLC25A6AURKAMAOALGALS3BPLCKTHBS1INSRERBB2CDK2METTFRC

Genes (22): AR AURKA CASP3 CASP7 CDK2 CTSB EGFR ERBB2 ESR1 IGF1R INSR LCK LGALS3BP MAOA MET MMP2 NR3C1 PTPN11 SLC25A6 TFRC TGFBR2 THBS1
Column: 2043-9113-2-1.nxml--Target_Name

Paper: PMC3285036
